Paper: PMC4359374
Gene lists read by software from the paper's tables and supplementary files (Rummagene). Names were converted to human gene symbols, whatever the organism studied; row order is not kept.

Column: elife02626.nxml--Coordinates
Caption: regulatory mutations overlapped our human ChIP-seq data, 106 of which were in our CRMs (**Table 2**)  HGMD disease variants falling within motifs of shared CRMs and singletonsDOI: http://dx.doi.org/10.7554/eLife.02626.0233:30622781-30623121MLH1PROS1SLC2A2F11F12HSPB1RMRPALDOBSERPING1APOA1HNF1AF7GRNLDLRHAMPAPOC2HNF4AF91:55277551-55277787MSH2SPINK1ATMCTNSCDK5R1FTLAR1:113300254-113300535EPHX1TERCTTPAANKRD26DIAPH3FMR1DKC1
Genes (30): HNF1A, HNF4A, LDLR, GRN, MLH1, CDK5R1, APOC2, SERPING1, EPHX1, SPINK1, APOA1, HAMP, MSH2, TTPA, F9, AR, DKC1, ALDOB, SLC2A2, ATM, CTNS, PROS1, DIAPH3, F11, F12, HSPB1, ANKRD26, F7, FTL, FMR1

Column: elife02626s006.xlsx-DeepCRM_vs_ENCODE-TranscriptionFactor; elife02626s006.xlsx-singleton_CEBPA_vs_ENCODE-TranscriptionFactor; elife02626s006.xlsx-singleton_HNF4A_vs_ENCODE-TranscriptionFactor; elife02626s006.xlsx-singleton_FOXA1_vs_ENCODE-TranscriptionFactor; elife02626s006.xlsx-singleton_ONECUT1_vs_ENCODE-TranscriptionFactor
Caption: in addition to other liver TF binding motifs, including those profiled in this study (**Supplementary file 1**)  Motif enrichments of CRMs and singletons as well as overlaps of CRMs and Singletons with ENCODE data.DOI: http://dx.doi.org/10.7554/eLife.02626.027
Genes (160): GABPA, BRF1, BRF2, E2F6, POLR3G, MAFF, HNF4A, JUNB, YY1, CHD2, ATF2, JUN, NFYA, ESRRA, RAD21, CCNT2, PAX5, NFIC, MYC, MEF2C, POU2F2, RUNX3, PHF8, TBL1XR1, IRF4, BATF, USF1, MXI1, ETS1, WRNIP1, ARID3A, TRIM28, NFE2, TAF1, POLR2A, NFYB, MYBL2, IRF1, GATA1, JUND, FOXA1, ELK4, STAT4, TBP, THAP1, POLR3A, HMGN3, HDAC2, HNF4G, SETDB1, RXRA, SUPT20H, SP1, SRF, ATF1, CTCFL, IRF3, RELA, KDM5B, ELK1, TCF3, SREBF1, RFX5, BCLAF1, SP2, ESR1, FOSL2, BCL3, SMARCB1, ZNF274, BDP1, RCOR1, HSF1, ZZZ3, GTF2F1, IRF5, MAX, POU5F1, BHLHE40, GATA3, SAP30, CHD1, CBX3, CTCF, UBTF, MBD4, NFATC1, SP4, ZBTB33, HDAC8, FOXA2, PRDM1, GTF3C2, STAT3, ATF3, NELFE, ZEB1, FOSL1, SMC3, SIX5, KDM5A, TFAP2A, CTBP2, CEBPB, EGR1, SPI1, HDAC1, PML, MTA3, BACH1, NR2F2, TEAD4, ZNF263, FOXM1, NR2C2, BCL11A, ELF1, GATA2, EP300, MAFK, E2F1, ZNF143, SIN3A, FOXP2, TAF7, NRF1, ZKSCAN1, STAT5A, MEF2A, REST, SMARCA4, TCF12, STAT2, BRCA1, ZNF217, SMARCC2, SIRT6, NR3C1, ZBTB7A, STAT1, PPARGC1A, TFAP2C, NANOG, SUZ12, HDAC6, MAZ, SMARCC1, CREB1, USF2, TAL1, E2F4, IKZF1, TCF7L2, CEBPD, EBF1, GTF2B, PBX3, FOS, RBBP5, EZH2

Column: elife02626s006.xlsx-HumanOnlyCRM_vs_ENCODE-Transcription_Factor
Genes (366): ONECUT1, ZNF143, PAX5, ESRRG, ZBTB33, POLD3, POU2F3, FGF9, TAF7, HOXA13, TRIM24, NFE2, CTF1, HOXB13, ARID5B, HOXB9, PKNOX2, SIN3A, NR2F2, EGR4, NR1H4, FOXP2, IRF5, HMX1, MAX, USF2, CEBPB, NR4A1, ERG, TFAP2A, NELFE, TGIF2, LEF1, RCOR1, USF1, HOXC12, POLR2A, HMGN1, HDAC1, PKNOX1, MXI1, SUZ12, NR5A2, HOXA3, CBX3, SMC3, BCL3, TBL1XR1, MEF2A, ZNF350, JUND, ATF2, MNX1, FOXI1, ELF1, SMAD1, POU5F1, KDM5A, ARID3A, CREB1, HOXD3, ESRRB, SP4, SAP30, NFKB1, STAT5A, TCF7L2, TCF3, IRF7, FOXO3, GTF2B, SF1, GATA1, PPARA, EBF1, SPI1, TFAP4, SIRT6, TFAP2C, GATA6, CHD2, TFAP2B, POU6F1, DMRTA1, FOXO1, BCLAF1, NOBOX, E4F1, TP63, MYBL2, GATA2, ATF3, HOXB7, HOXD10, SMAD4, TBP, GLI2, HMX2, REST, OTP, ZEB1, HOXA1, KLF4, GATA3, HOXB3, FOXH1, GC, ESR2, FOXM1, DMRT3, PCBP1, CUX1, TEAD1, JUNB, SMARCB1, CREM, NFE2L1, RORA, MTF1, HOXB8, SUPT20H, SOX2, MTA3, GTF2I, GLI1, ZNF274, XBP1, DMRT2, MAFK, HDAC8, AR, ZNF217, EZH2, HOXC6, NR2F6, E2F1, WRNIP1, PHOX2A, PLAG1, PHOX2B, ERF, ISL1, RB1, CTCFL, STAG1, SMC4, BCL11A, IRF3, FOXA2, HMGA2, HMGN3, ZBTB7A, IGF1R, SOX5, KLF11, HOXD8, WT1, KDM5B, DMRT1, GTF2F1, TERF2, TBX5, SP1, BACH1, MEIS3, PTEN, MAZ, HIC1, MBD4, ELK1, CREBBP, STAT4, SETDB1, TAF1, PATZ1, MZF1, HOXA11, MECP2, NR4A2, POU3F2, POU1F1, CEBPD, BATF, ATF5, HNF1A, CHD1, HOXA10, SPIB, ATF1, SATB1, FOXO4, SMAD3, ATF6, NFE2L2, ATF4, TERF1, SPDEF, GLIS3, TTF1, NKX2-8, HOXB4, RUNX3, ZKSCAN1, GABPA, NRF1, RFX1, VSX2, POLR3A, FOXP1, ONECUT2, UBTF, TFCP2L1, PHF8, HOXD12, IRX6, NKX2-2, HOXD1, CNOT3, VDR, FOXA1, RFX5, NFIC, MYC, HOXC10, ZBTB7B, EGR1, CTBP2, TCF4, HOXD13, GZF1, ZBED6, YY1, HMX3, NR2C2, GLI3, SOX4, SMARCC2, POU2AF1, SOX9, ZBTB6, MYEF2, FOXJ2, HOXA5, CTCF, IRF2, CCNT2, IRF4, HLF, TRIM63, SOAT1, PPARGC1A, ESR1, GTF3C2, E2F4, HNF4G, FOS, HDAC2, MEF2C, THAP1, HOXD11, GTF2IRD1, HINFP, EOMES, TEAD4, FOSL1, HOXA6, BRF2, KLF1, POLR3G, NFATC4, NFYA, HIF1A, SIX5, TAT, ELK4, RBBP5, HNF4A, IL6, ZNF333, E2F6, IRX4, HES1, EHF, ELF2, CEBPA, RELA, NANOG, BCL6, HSF2, STAT1, NR6A1, KLF15, BRF1, SREBF1, ZNF263, MAF, TGIF1, NFYB, IRF8, MYOG, CEBPE, TCF12, BHLHE40, TFEB, HDAC6, HOXB6, ZNF219, HOXC11, PEBP1, RUNX1, BRCA1, MECOM, PML, PBX3, FOXQ1, ELSPBP1, CDX2, IRF1, SOX17, ETS1, EMX2, HOXC5, RXRA, JUN, NR3C1, HOXC9, HSF1, NR1I2, ZNF384, SRF, FOXP3, ESRRA, FOSL2, FOXD3, TP53, POU2F2, NFIL3, SMARCC1, SP2, FOXJ1, SMARCA4, HOXA4, ETV4, HOXA7, HOXC13, STAT3, RREB1, MAFF, NFATC1, IKZF1, ZZZ3, FLI1, EP300, TAL1, BDP1, STAT2, PRDM1, HOXC4, TRIM28, RAD21, TEF, GSX2, STAT5B, NKX6-1, GUCY2D, ERAL1

Column: elife02626s005.xlsx-Figure_8-source_data_1B-Unnamed_0
Caption: × 10−6; 24-fold enrichment and lipid homeostasis (p = 6.93 × 10−5, 36-fold enrichment) (**Figure 8—source data 1A,B**)  Table of DAVID enrichments used to annotate Figure 8 and the HGMD genes that overlapped our CRMs and singletons in the different phylogenetic categories.DOI: http://dx.doi.org/10.7554/eLife.02626.025
Genes (46): SEL1L, SLC2A2, IGF1, HAMP, MTTP, PROZ, NFE2L2, BAX, HSPA1A, ALDOB, UGT1A1, SERPINA3, ABCC3, STAT5B, INSIG2, PCK1, FGB, AHSG, F7, PPARG, F9, NR1I2, CD14, LDLR, TF, COMT, HNF1A, VNN1, HNF4A, F12, CPB2, APOA1, CRP, MLH1, TDO2, UGT1A4, GRK4, PRKN, PACRG, ABCC2, HSD11B1, G6PC1, F11, FGA, PEX1, CYP7A1

Column: elife02626s005.xlsx-Figure_8-source_data_1B-Unnamed_1
Genes (21): ATM, BHMT, CISH, SERPINE1, ABCA1, PCSK9, MRTFA, FTL, NFKBIL1, GSTM4, SPINK1, POR, MSH2, MDM2, PARD6A, FOXD3, XBP1, CTNS, ICAM1, CYP24A1, GNAI2

Column: elife02626s005.xlsx-Figure_8-source_data_1B-Unnamed_2
Genes (62): HBS1L, MLH1, LDLR, ABCC3, HSPA1A, CD14, TDO2, UGT1A1, PTPN22, PCK1, TF, STAT5B, F11, SCAP, CPB2, PPARG, PACRG, FGB, ABCC2, SLC2A2, CYP7A1, HSD11B1, PEX1, INSIG2, GRK4, MTTP, SERPINA3, GCLM, FGA, COMT, AHSG, NFE2L2, HNF4A, HSPB1, NR1I2, APOC1, BCL9, HAMP, VNN1, APOC2, HNF1A, CDA, HMOX1, G6PC1, PROZ, UGT1A4, F9, ACADSB, GRN, SEL1L, SERPING1, PRKN, F7, ALDOB, BAX, APOA1, CRP, PDGFC, LIPC, F12, PROS1, IGF1

Column: elife02626s005.xlsx-Figure_8-source_data_1B-Unnamed_3
Genes (28): FADS2, ATM, FOXD3, AR, XBP1, PARD6A, CISH, FTL, SPINK1, FAS, GGH, BHMT, ICAM1, IMPDH2, CYP24A1, PCSK9, MSH2, POR, MRTFA, IGF2, GNAI2, XPNPEP2, ABCA1, CTNS, MDM2, NFKBIL1, GSTM4, SERPINE1

Column: elife02626s005.xlsx-Figure_8-source_data_1B-Unnamed_4
Genes (10): GPX1, IFNGR1, SERPINA1, TGFBR2, LRP1, MT2A, LPA, CFHR5, ADH4, HMOX2

Column: elife02626s005.xlsx-Figure_8-source_data_1B-Unnamed_5
Genes (8): PON1, CDK5R1, HSD11B2, MYG1, SORT1, APOE, ABCG1, SOD1

Column: elife02626s005.xlsx-Figure_8-source_data_1B-Unnamed_6
Genes (32): PTGDR2, SERPINA1, ABCC6, SAA1, CYP2E1, UGT2B7, GSTT1, HP, AGT, DIAPH3, FMR1, DNASE2, SLC16A1, CYP2C9, DBH, EPHX1, CCN2, ANKRD26, MBL2, APOC3, DKC1, APOH, CYP2B6, CYP4A11, GBA1, CYP3A4, CYP2A6, DEFB1, RBP4, EXO1, TTPA, UGT1A9

Column: elife02626s005.xlsx-Figure_8-source_data_1B-Unnamed_7
Genes (15): NPTN, TNFSF10, GTF2H1, NEIL2, GGH, ADORA3, ADAM9, HLA-A, SLC29A1, NQO2, CASP3, CYP2C19, CASP1, AKR1C3, VEGFA

Column: elife02626s005.xlsx-Figure_8-source_data_1B-Unnamed_8
Genes (72): F12, F9, FGB, ABCC3, MT2A, ACADSB, PPARG, GCLM, CD14, IGF1, PDGFC, LIPC, TGFBR2, TF, F7, APOC1, HNF4A, SLC2A2, NR1I2, LRP1, HNF1A, FGA, G6PC1, TDO2, HBS1L, HSPB1, ADH4, BCL9, SEL1L, PRKN, LDLR, NFE2L2, PTPN22, PACRG, LPA, UGT1A4, SCAP, F11, SERPING1, HMOX2, CYP7A1, CFHR5, INSIG2, CPB2, ABCC2, CDA, VNN1, PROZ, HSD11B1, MLH1, PCK1, STAT5B, IFNGR1, HSPA1A, BAX, CRP, PROS1, SERPINA1, PEX1, AHSG, MTTP, APOC2, ALDOB, APOA1, GRN, HMOX1, GPX1, HAMP, SERPINA3, COMT, UGT1A1, GRK4

Column: elife02626s005.xlsx-Figure_8-source_data_1B-Unnamed_9
Genes (36): MDM2, SOD1, CDK5R1, PARD6A, ATM, GGH, AR, BHMT, PON1, PCSK9, ABCG1, GNAI2, CTNS, GSTM4, SERPINE1, XPNPEP2, XBP1, FADS2, APOE, FOXD3, MSH2, CYP24A1, CISH, IGF2, SORT1, FTL, ICAM1, ABCA1, HSD11B2, FAS, MRTFA, MYG1, SPINK1, POR, NFKBIL1, IMPDH2
